Gene lists read by software from the paper's tables and supplementary files (Rummagene). Names were converted to human gene symbols, whatever the organism studied; row order is not kept.

Genes (15): C2, C3, C4B, C5, C6, C7, C8A, C9, CFB, CFD, CFP, FCN1, FCN2, FCN3, MBL2
Column: v1.xml-Table_2-Unnamed_0

Genes (10): C3AR1, C5AR1, CD59, CFH, CFHR1, CFHR3, CFHR4, CFHR5, MASP1, MASP2
Column: v1.xml-Table_3-Unnamed_0

Paper: PMC9133225
